Paper: PMC9806687
Source: Rummagene, which extracts columns of genes from supplementary tables. Genes are given as human symbols even where the study used another organism, and not in the table's order.

Column: 7570494.f1.docx-0-Symbol
Caption: Table S1: 133 pyroptosis-related genes retrieved from the GeneCards  Click here for additional data file
Genes (133): STK4, PARP1, NLRP3, POP1, CAMP, NLRP1, BIRC3, NOS2, LYST, FOXO3, VIM, MST1, HUWE1, ATF6, MRE11, GPER1, NEK7, NFE2L2, GSDME, CEBPB, CASP9, GSDMA, CPTP, LRPPRC, IFI16, DDX3X, TREM2, STING1, PTEN, CLEC5A, CARD8, BECN1, TFAM, NLRP13, IL18, CD14, ORMDL3, GZMA, IRF1, EEF2K, AKT1, GZMB, IL1RN, P2RX7, TLR2, TP63, GJA1, IL13RA2, BST2, MKI67, HDAC6, TUBB6, GBP5, CTSV, IL32, GSDMD, NLRP7, SDHB, TET2, GSDMC, IRGM, NFKB1, CHI3L1, SIRT1, GLMN, GSDMB, NR1H2, FGF21, IL36B, BTK, JUN, IL13, CD274, CASP6, METTL3, AIM2, NLRC4, MALT1, IL36G, TP53, PYCARD, NLRP9, HMGB1, IRF2, ACE2, ANO6, GBP1, NOS1, FADD, CASP5, UBE2D2, CRTAC1, PRF1, PANX1, CASP1, LY96, ALK, CASP8, IL1B, RIPK3, APOL1, AGER, BNIP3, SESN2, IRF3, NCR1, TNF, APIP, ELAVL1, PYDC2, CAPN1, TXNIP, APOE, ANXA2, PECAM1, GSTO1, ZBP1, BCL2, STAT3, EGFR, CASP4, SERPINB1, BIRC2, SQSTM1, DHX9, MDM2, NAIP, MEFV, CTSG, CXCL8, PRTN3, PRDM1, CASP3

Column: 7570494.f2.docx-0-id
Caption: Table S2: 97 pyroptosis-related DEGs in EC  Click here for additional data file
Genes (97): HDAC6, CLEC5A, IL32, IRGM, GLMN, NFKB1, PANX1, MRE11, CAMP, IRF2, CXCL8, SDHB, PARP1, GBP5, CTSV, EEF2K, BST2, POP1, TXNIP, ALK, BIRC2, BNIP3, CASP8, GZMB, CPTP, ZBP1, MEFV, ACE2, AKT1, CAPN1, APOE, TUBB6, ANO6, TNF, CASP6, GPER1, CTSG, NFE2L2, JUN, IL13RA2, LYST, NLRP7, METTL3, MST1, PRDM1, FOXO3, NLRP1, ELAVL1, IL36B, TLR2, SESN2, AIM2, PYCARD, IRF3, APOL1, FADD, NLRP9, IL36G, UBE2D2, DDX3X, FGF21, ANXA2, GSDMC, GSDMA, CD14, GSDMD, P2RX7, CRTAC1, DHX9, LY96, SERPINB1, PTEN, STING1, GSDME, CASP5, IFI16, TET2, NLRP3, RIPK3, CARD8, NEK7, IL1RN, TP63, ORMDL3, EGFR, MKI67, CASP3, TREM2, GSTO1, BCL2, IL18, GSDMB, TP53, PECAM1, MDM2, SIRT1, CHI3L1
